Paper: PMC9558900
Gene lists read by software from the paper's tables and supplementary files (Rummagene). Names were converted to human gene symbols, whatever the organism studied; row order is not kept.

Column: Table_1.docx-0-Sample; Table_1.docx-1-Sample
Caption: SVR and NSVR patients. The reads quality score and statistical information are shown in **Supplementary Tables 1**  Click here for additional data file
Genes (6): C2 C3 C4A C5 CD4 SLC25A5
